Paper: PMC5996403
Source: Rummagene, which extracts columns of genes from supplementary tables. Genes are given as human symbols even where the study used another organism, and not in the table's order.

Column: main.nxml--Group
Caption: related to HDL cholesterol according to the data from the Genetic Association Database (GAD), (**Table 6**)  Genes involved in GAD disease216057_atGRIK2SCFD11569349_atAP3S1SLC2A5215655_atHTR5A
Genes (6): TMEM259, FKBP14, AP3S1, SGSM3, CKAP2, EFR3B

Column: main.nxml--Gene_symbol
Caption: related to HDL cholesterol according to the data from the Genetic Association Database (GAD), (**Table 6**)  Genes involved in GAD disease216057_atGRIK2SCFD11569349_atAP3S1SLC2A5215655_atHTR5A
Genes (65): ZFP57, WFIKKN2, COPG2, BRD10, CCDC120, PCDH17, IQGAP3, BPIFC, ATG12, ANO4, KLK14, SH3BP2, PTGFRN, SLC9D1, MACO1, DYNC1I2, CACNB4, WWC1, C21orf58, TPBG, EPS15L1, CLEC14A, TRIM67, GALNT5, SEZ6, FFAR1, KRTAP5-2, GTF2A2, H2AC17, TMC4, TEPSIN, KIF18B, PRR15L, RC3H2, SLC28A1, CHRNA3, GGACT, ZNF44, IKZF4, TNPO2, AJM1, CLEC12A, CDC42BPA, SYNE4, MOGAT2, STYX, ANKRD11, PNPLA7, PADI1, TIAL1, WDR64, UBA6, PYROXD1, TGFB2, IRF5, NDUFS1, CAV2, ILDR1, RTL3, CCDC154, OLFM1, CAAP1, MAOA, AHDC1, SKA3

Column: main.nxml--Probesets
Caption: related to HDL cholesterol according to the data from the Genetic Association Database (GAD), (**Table 6**)  Genes involved in GAD disease216057_atGRIK2SCFD11569349_atAP3S1SLC2A5215655_atHTR5A
Genes (5): SLC2A5, AP3S1, HTR5A, GRIK2, SCFD1
